Paper: PMC9204256
Source: Rummagene, which extracts columns of genes from supplementary tables. Genes are given as human symbols even where the study used another organism, and not in the table's order.

Column: Table_2.xlsx-down-regulated_genes_and_negati-elements
Caption: Click here for additional data file
Genes (641): ABCA12 ABHD14A ABRA ACAN ACE ACTA1 ACTG2 ADAMDEC1 ADAMTS19 ADAMTS4 ADCYAP1 ADGRD1 ADGRE3 ADGRL4 ADH1B ADH1C ADIPOQ ADIRF ADORA3 AGAP4 AGT AGTR2 AGXT AHSP AIFM3 AKR1B1 AKR1B10 ALOX15 ANGPT4 ANKRD36B ANLN APOB APOBR APOC3 APOH APOLD1 ARC ARHGAP33 ARID4A ASPM ASPNAT ATF3 ATF6B ATP12A ATP1B2 B3GAT1 BCHE BCL2A1 BCL3 BEGAIN BEST1 BHLHE40 BIRC3 BIRC7 BMAL1 BTG2 BUB1 C10orf62 C11orf21 C11orf42 C11orf96 C14orf180 C22orf15 C5AR1 C6orf47 CA8 CACNA2D4 CALCA CALML3 CASQ1 CBARP CCDC144A CCDC68 CCL11 CCL17 CCL19 CCL2 CCL20 CCL21 CCL3 CCL4 CCL8 CCN1 CCN2 CCN5 CCR2 CD1C CD207 CD22 CD300LB CD300LG CD69 CD70 CDC20B CDH19 CEACAM3 CENPF CFAP45 CFD CFTR CGREF1 CH25H CHGB CHI3L1 CHODL CHRNA10 CHRNA4 CHRNB2 CIDEA CIDEC CISH CKM CLDN11 CLEC12A CLEC1A CLEC4E CLIC3 CLMP CLSPN CLU CNNM1 CNTFR CNTNAP2 COL22A1 COL6A2 COL6A5 CPNE6 CPT1B CR2 CREB3L3 CRHR2 CRLF1 CSF3R CSNK2B CSRNP1 CTLA4 CTSG CTXND1 CXCL1 CXCL10 CXCL2 CXCL3 CXCL8 CXCR1 CXCR2 CXCR4 CXXC4 CYP26B1 CYP2C8 CYP2C9 CYP2E1 CYP2S1 CYP3A7 CYP4A22 CYP4F11 CYP4F2 CYP4Z1 CYP8B1 CYTIP DCAF12L1 DCXR DDX11 DDX43 DEMA1 DEPDC7 DLEC1 DLEU7 DLL4 DOC2A DTL DUOX2 DUSP1 DUSP2 DUSP5 DUSP8 DYNLT4 E2F2 E2F7 E2F8 ECEL1 ECRG4 EDN2 EGR1 EGR2 EGR3 ELF3 EMILIN3 EPHA6 EPHB3 ERRFI1 ESF1 ESM1 ETV4 F12 F2RL3 FABP4 FAIM2 FAM135B FAT3 FBLN1 FBXO2 FBXO40 FCAR FCGR3B FCN1 FCRLB FFAR2 FGA FGB FGF5 FLG FLG2 FLT3 FMN2 FMO2 FOLR3 FOS FOSB FOSL2 FOXF1 FOXI2 FOXS1 FPR1 FPR2 FSD2 FUT7 G0S2 G6PC1 GABRA5 GADD45B GAL3ST2 GC GDF15 GEM GFI1B GGTLC2 GINS2 GJA1 GLB1L3 GLP1R GOLGA8O GPANK1 GPAT3 GPBAR1 GPC5 GPR15 GPR153 GPR162 GPR174 GPR179 GPR20 GPR3 GREB1L GRIK1 GSTM1 GSTT1 GTSE1 GUCY1A2 GYS2 GZMB GZMH H1-1 H1-3 H1-5 H2AC11 H2AC17 H2BC9 H3C1 H3C10 H3C11 H3C2 H3C3 H3C4 H3C7 H3C8 H4C11 H4C16 H4C2 H4C4 H4C6 H4C8 H4C9 HABP2 HAPLN4 HBD HBEGF HBG2 HCAR1 HEATR9 HES1 HES2 HFE HFM1 HLA-DMA HLA-DOA HLA-DPB1 HLA-F HMGA2 HMGCS2 HMGN5 HMX2 HRG HSPA1B HSPA6 ICOS IER2 IFI44L IFIT1B IGFBP1 IGFBPL1 IGFN1 IGSF1 IL13RA2 IL17D IL18RAP IL1B IL1RN IL5RA IL6 INHBB INKA1 IQGAP3 IRX6 ITPRIPL1 JAKMIP1 JUN JUNB JUND KCNC3 KCNH8 KCNK10 KCNK5 KIAA1755 KIF19 KIF20A KLF10 KLF2 KLF4 KLF6 KLHDC7A KLHL4 KLHL40 KLK1 KLRD1 KRT222 KRTAP5-8 LAMP3 LDHAL6B LEP LFNG LGALS12 LGR6 LIF LILRA4 LIPC LMOD3 LOC389831 LOC391322 LPL LRCOL1 LRRC18 LRRC4C LRRC55 LRRC9 LSMEM1 LTK LVRN LYNX1 MAFF MAP1LC3C MB MELTF MEOX1 MEPE MESP1 MFAP2 MFSD2B MGAM2 MKI67 MMP1 MMP9 MNDA MNS1 MOCOS MOGAT3 MRO MROH2B MROH5 MS4A10 MS4A14 MS4A2 MSLN MT1M MT2A MTNR1A MUC1 MUC15 MUC19 MUC3A MYBPC1 MYBPC2 MYC MYH7 MYL11 MYL2 MYLK2 MYO1H NANOS1 NCAM1 NCMAP NFKBID NFKBIZ NKAIN4 NKPD1 NMRK2 NOMO3 NOTUM NPAS2 NPIPB5 NPTX1 NR0B2 NR4A1 NR4A2 NR4A3 NRARP NRXN1 NUCB2 NUDT10 NUTM2B NWD2 NYAP1 NYX OLFML3 OLR1 OSM OSR2 OTUB2 OXT PADI4 PAMR1 PAQR4 PCK1 PDE10A PDE4B PDK4 PDPN PER1 PER3 PFN3 PHLDA2 PI15 PILRB PIM3 PKMYT1 PKP3 PLA2G2D PLAAT2 PLAUR PLEKHG6 PLIN1 PLIN4 PLN PLPP2 PNLDC1 POLR2J2 POSTN POTEF POU2F3 PPBP PPP1R14D PPP1R15A PPP1R27 PRDM1 PRELID1 PRF1 PRIMA1 PROK2 PROZ PRPH2 PRR36 PRRC2A PRRX1 PRSS50 PSAPL1 PTCHD1 PTGER1 PTGIS PTGS2 PTHLH PTPRH PTPRQ PTX3 PYY QRFPR RAB26 RAC3 RAD9B RASA4 RASD1 RASD2 RASGRF1 RBM24 RCOR2 RDH12 RDH8 RELN REN RERGL RETN RGS1 RGS16 RGS2 RHOB RHOD RIMS2 RNF17 RNF183 RNF212B RPL39L RPL3L RYR2 S100A4 S100A8 S100A9 S1PR3 S1PR5 SAA1 SCARA5 SCML4 SCN4B SEBOX SELE SEMA3A SERPINE1 SFTPB SIAH3 SIGLEC10 SIGLEC12 SIGLEC8 SLC10A1 SLC16A13 SLC17A2 SLC17A7 SLC1A7 SLC25A47 SLC28A2 SLC2A3 SLC38A3 SLC4A10 SLC7A10 SLC7A14 SLCO5A1 SLITRK2 SLN SLPI SMOC1 SMTNL1 SNAI2 SNAP25 SOAT2 SOCS3 SORCS1 SOX9 SPARCL1 SPATA31F1 SPMIP5 SPP1 SRRM4 STAB2 SULT2B1 SV2B SYCP2 SYT16 TAFA5 TAS2R50 TCEAL2 TCL1A TEF TFPI TIMP4 TMC1 TMC3 TMEM132E TMEM179 TMEM217 TMEM238L TMEM255A TMEM63C TMEM92 TMOD4 TNFSF10 TNFSF9 TNNT1 TNNT3 TOP2A TPX2 TRARG1 TRDN TREH TREM1 TREM2 TREX2 TRIM29 TRIM46 TRIM58 TRIM67 TRIP13 TROAP TRPV5 TSKU TSPAN11 TTC24 TUBB TUBB4A TXLNB UBD UFSP1 UNC13C UNC5A UNC80 VMP1 VNN2 VTCN1 WNT11 WNT9B XIRP2 ZBBX ZC3H12A ZFP36 ZFP36L1 ZFP92 ZNF676 ZNF683 ZNF711 ZNF728 ZNF732 ZNF844 ZNF98 ZNF99 ZNG1A ZPLD1

Column: Table_4.xlsx-GEO_blue-ABCA12
Caption: Click here for additional data file
Genes (567): ABHD14A ABRA ACAN ACE ACTA1 ACTG2 ADAMTS19 ADCYAP1 ADGRD1 ADGRE3 ADGRL4 ADH1B ADH1C ADIPOQ ADIRF ADORA3 AGAP4 AGT AGTR2 AGXT AHSP AIFM3 AKR1B1 ALOX15 ANGPT4 ANKRD36B ANLN APOB APOBR APOC3 APOH ARHGAP33 ARID4A ASPM ASPNAT ATF3 ATF6B ATP12A ATP1B2 B3GAT1 BCHE BEGAIN BEST1 BIRC7 BMAL1 BTG2 BUB1 C10orf62 C11orf21 C11orf42 C14orf180 C22orf15 C5AR1 C6orf47 CA8 CACNA2D4 CALCA CALML3 CASQ1 CCDC68 CCL11 CCL17 CCL19 CCL21 CCL3 CCL8 CCN1 CCN2 CCN5 CCR2 CD1C CD207 CD22 CD300LG CD69 CD70 CDC20B CDH19 CEACAM3 CENPF CFAP45 CFD CFTR CGREF1 CHGB CHI3L1 CHODL CHRNA10 CHRNA4 CHRNB2 CIDEA CIDEC CISH CKM CLDN11 CLEC12A CLEC1A CLIC3 CLMP CLSPN CLU CNNM1 CNTFR CNTNAP2 COL22A1 COL6A2 COL6A5 CPNE6 CPT1B CREB3L3 CRHR2 CRLF1 CSF3R CSNK2B CTSG CTXND1 CXCL10 CXCR1 CXCR2 CXCR4 CXXC4 CYP2C8 CYP2C9 CYP2E1 CYP2S1 CYP3A7 CYP4A22 CYP4F11 CYP4F2 CYP4Z1 CYP8B1 CYTIP DCAF12L1 DCXR DDX11 DDX43 DEMA1 DEPDC7 DLEC1 DLEU7 DLL4 DOC2A DTL DUOX2 DUSP1 DUSP2 E2F2 E2F7 E2F8 ECEL1 ECRG4 EGR1 EMILIN3 EPHA6 EPHB3 ESF1 ESM1 ETV4 F12 FABP4 FAIM2 FAM135B FAT3 FBLN1 FBXO2 FBXO40 FCAR FCN1 FCRLB FFAR2 FGA FGB FGF5 FLG FLG2 FLT3 FMN2 FMO2 FOLR3 FOS FOSB FOXI2 FOXS1 FSD2 FUT7 G0S2 G6PC1 GABRA5 GADD45B GAL3ST2 GC GDF15 GEM GFI1B GGTLC2 GINS2 GJA1 GLB1L3 GLP1R GOLGA8O GPANK1 GPAT3 GPBAR1 GPC5 GPR15 GPR153 GPR162 GPR174 GPR179 GPR20 GREB1L GRIK1 GSTM1 GSTT1 GTSE1 GUCY1A2 GYS2 GZMB GZMH H1-1 H1-3 H1-5 H2AC11 H2AC17 H2BC9 H3C1 H3C10 H3C11 H3C2 H3C3 H3C4 H3C7 H3C8 H4C11 H4C16 H4C2 H4C4 H4C6 H4C8 H4C9 HABP2 HAPLN4 HBD HBG2 HCAR1 HEATR9 HES1 HES2 HFE HFM1 HLA-DMA HLA-DOA HLA-DPB1 HLA-F HMGA2 HMGCS2 HMGN5 HMX2 HRG HSPA6 ICOS IER2 IFI44L IFIT1B IGFBPL1 IGFN1 IGSF1 IL13RA2 IL17D IL18RAP IL5RA INKA1 IQGAP3 IRX6 ITPRIPL1 JAKMIP1 JUN JUNB KCNC3 KCNH8 KCNK10 KCNK5 KIAA1755 KIF20A KLF2 KLHDC7A KLHL4 KLHL40 KLK1 KLRD1 KRT222 KRTAP5-8 LAMP3 LDHAL6B LEP LFNG LGALS12 LGR6 LILRA4 LIPC LMOD3 LOC389831 LOC391322 LPL LRCOL1 LRRC18 LRRC4C LRRC55 LRRC9 LSMEM1 LTK LVRN LYNX1 MAP1LC3C MB MELTF MEOX1 MEPE MESP1 MFAP2 MFSD2B MGAM2 MKI67 MMP1 MNDA MNS1 MOCOS MOGAT3 MRO MROH2B MS4A10 MS4A14 MS4A2 MSLN MT1M MT2A MTNR1A MUC1 MUC15 MUC19 MUC3A MYBPC1 MYBPC2 MYH7 MYL11 MYL2 MYLK2 MYO1H NANOS1 NCAM1 NCMAP NKAIN4 NKPD1 NMRK2 NOMO3 NOTUM NPAS2 NPIPB5 NPTX1 NR0B2 NR4A1 NR4A2 NR4A3 NRARP NRXN1 NUCB2 NUDT10 NUTM2B NWD2 NYAP1 NYX OLFML3 OLR1 OSM OSR2 OTUB2 OXT PADI4 PAMR1 PAQR4 PCK1 PDE10A PDE4B PDK4 PDPN PER3 PFN3 PI15 PILRB PKMYT1 PKP3 PLA2G2D PLAAT2 PLEKHG6 PLIN1 PLIN4 PLN PLPP2 PNLDC1 POLR2J2 POSTN POTEF POU2F3 PPBP PPP1R14D PPP1R27 PRDM1 PRELID1 PRF1 PRIMA1 PROK2 PROZ PRPH2 PRR36 PRRC2A PRRX1 PRSS50 PSAPL1 PTCHD1 PTGER1 PTGIS PTGS2 PTHLH PTPRH PTPRQ PTX3 PYY QRFPR RAB26 RAC3 RAD9B RASA4 RASD1 RASD2 RASGRF1 RBM24 RCOR2 RDH12 RDH8 RELN REN RERGL RETN RGS1 RGS16 RGS2 RHOD RIMS2 RNF17 RNF183 RNF212B RPL39L RPL3L RYR2 S100A4 S100A8 S1PR3 S1PR5 SAA1 SCARA5 SCML4 SCN4B SEBOX SEMA3A SFTPB SIAH3 SIGLEC10 SIGLEC12 SIGLEC8 SLC10A1 SLC16A13 SLC17A2 SLC17A7 SLC1A7 SLC25A47 SLC28A2 SLC2A3 SLC38A3 SLC4A10 SLC7A10 SLC7A14 SLCO5A1 SLITRK2 SLN SLPI SMOC1 SMTNL1 SNAI2 SNAP25 SOAT2 SORCS1 SPARCL1 SPATA31F1 SPMIP5 SPP1 SRRM4 STAB2 SULT2B1 SV2B SYCP2 SYT16 TAFA5 TAS2R50 TCEAL2 TCL1A TEF TFPI TIMP4 TMC1 TMC3 TMEM132E TMEM179 TMEM217 TMEM238L TMEM255A TMEM63C TMEM92 TMOD4 TNFSF10 TNFSF9 TNNT1 TNNT3 TOP2A TPX2 TRARG1 TRDN TREH TREM1 TREM2 TREX2 TRIM29 TRIM46 TRIM58 TRIM67 TRIP13 TROAP TRPV5 TSKU TSPAN11 TTC24 TUBB TUBB4A TXLNB UBD UFSP1 UNC13C UNC5A UNC80 VNN2 VTCN1 WNT11 WNT9B XIRP2 ZBBX ZFP36 ZFP36L1 ZFP92 ZNF676 ZNF683 ZNF711 ZNF728 ZNF732 ZNF844 ZNF98 ZNF99 ZNG1A ZPLD1

Column: Table_1.xlsx-DEGs-id
Caption: Click here for additional data file
Genes (225): ABRA ACTA1 ADAMDEC1 ADAMTS4 ADCYAP1R1 ADGRE3 ADIPOQ AGXT AKR1B10 ALX1 APOLD1 ARC ATF3 ATF6B BCL2A1 BCL3 BEST1 BHLHE40 BIRC3 BTG2 C11orf96 CA8 CBARP CCDC144A CCL2 CCL20 CCL3 CCL4 CCL8 CCN1 CCN5 CD300LB CD69 CEACAM3 CFD CFHR1 CH25H CHRNB2 CIDEA CIDEC CKM CLEC4E CNNM1 CPNE6 CR2 CSRNP1 CTLA4 CXCL1 CXCL2 CXCL3 CXCL8 CXCR1 CXCR2 CXCR4 CYP26B1 CYP2E1 CYP4F11 DES DPT DUSP1 DUSP2 DUSP5 DUSP8 DYNLT4 ECEL1 EDN2 EEF1A2 EGR1 EGR2 EGR3 ELF3 ERRFI1 ESM1 F2RL3 FABP4 FCAR FCGR3B FCN1 FFAR2 FGA FOS FOSB FOSL2 FOXF1 FPR1 FPR2 GADD45B GDF15 GEM GPR15 GPR179 GPR3 GREM1 H1-1 H3C1 H3C13 H4C13 H4C6 HABP2 HBEGF HEATR9 HES1 HFE HMGN5 HSPA1B ICOS IER2 IGFBP1 IL1B IL1RN IL6 INHBB IRX6 ITPRIPL1 JUN JUNB JUND KIF19 KLF10 KLF4 KLF6 LAMP3 LEP LIF LMO1 LRRTM1 MAFF MAP1LC3C MB MEOX1 MFAP5 MMP1 MMP9 MNDA MOGAT2 MOGAT3 MOV10L1 MROH2B MROH5 MUC3A MYBPC1 MYBPC2 MYC MYH2 MYH7 MYL2 MYLK2 MYO1H NANOS1 NEFL NEU4 NFKBID NFKBIZ NKPD1 NLRP2 NPIPB5 NPTX1 NR0B2 NR4A1 NR4A2 NR4A3 OSM OSR2 PADI4 PDE10A PDE4B PDK4 PER1 PHLDA2 PIM3 PLA2G2D PLAUR PLIN1 PPP1R15A PRELID1 PROK2 PRPH2 PRR36 PTGS2 PTPN5 RASD1 RBM24 RDH8 RGS1 RGS16 RGS2 RHOB RNF17 S100A8 S100A9 S1PR3 SCARA5 SELE SERPINE1 SLC10A1 SLC1A7 SLC28A2 SLC2A3 SLC7A13 SLCO5A1 SLN SOCS3 SOX9 SULT2B1 TBX18 TCL1A THRSP TMC1 TMEM119 TMEM92 TMOD4 TNFSF9 TNNT1 TRARG1 TREM1 TREML1 TTC24 UBD VMP1 WNT7B XIRP2 ZC3H12A ZFP36 ZFP36L1 ZNF683

Column: Table_3.xlsx-up-regulated_genes_and_positive-elements
Caption: Click here for additional data file
Genes (122): ABRA ACTA1 ADCYAP1R1 ADIPOQ ADRA2C AGXT AKR1B10 ALX1 ATF6B AXDND1 BEST1 CCDC85B CCN5 CFD CFHR1 CHRNB2 CIDEA CIDEC CKM CNNM1 COL17A1 COL1A1 CPNE6 CR2 CXCR3 CXCR5 CYP1A1 CYP2E1 DCANP1 DES DPT EEF1A2 ERFE FABP4 FMOD FOXL1 FUOM GPR179 GREM1 GRIK4 H1-1 H3C1 H3C13 H4C13 H4C6 HCRTR1 HEATR9 HSPA1B HTR6 IGFBP6 IRX6 ITPRIPL1 KCNK3 KCNS1 KIAA1210 KLB LEP LMO1 LRRTM1 MAP1LC3C MB MDFI MEOX1 MFAP5 MMP1 MOGAT2 MOGAT3 MOV10L1 MROH2B MYBPC1 MYBPC2 MYH2 MYH7 MYL2 MYLK2 MYO1H MYOZ3 NANOS1 NEFL NEU4 NKPD1 NLRP2 NR1D1 OSR2 PDGFRL PLIN1 PLPPR3 PNOC PODN PPP1R14A PRELID1 PRPH2 PTPN20 PTPN5 RDH8 RET SCARA5 SCD SLA2 SLC10A1 SLC1A7 SLC7A13 SLN SMOC2 SULT2B1 SVEP1 TBX18 THRSP TIFAB TMC1 TMEM119 TMEM92 TMOD4 TNNT1 TRARG1 TREML1 VNN1 WDR86 WNT4 WNT7B XIRP2 ZNF804B

Column: Table_5.xlsx-GEO_magenta-ADCYAP1R1
Caption: Click here for additional data file
Genes (47): ADRA2C AKR1B10 AXDND1 CCDC85B COL17A1 CR2 CXCR3 CXCR5 CYP1A1 DCANP1 ERFE FMOD FOXL1 FUOM GREM1 GRIK4 H4C13 HCRTR1 HSPA1B HTR6 IGFBP6 KCNK3 KCNS1 KIAA1210 KLB MDFI MFAP5 MYOZ3 NR1D1 PDGFRL PLPPR3 PNOC PODN PPP1R14A PTPN20 RET SCD SLA2 SMOC2 SVEP1 TIFAB TMEM119 TREML1 VNN1 WDR86 WNT4 ZNF804B
